Paper: PMC9081503
Source: Rummagene, which extracts columns of genes from supplementary tables. Genes are given as human symbols even where the study used another organism, and not in the table's order.

Column: Table_3.XLSX-Supplementary_Table_S3-Hypoxia-related_genes
Caption: Based on previous studies (12, 13), we found 342 hypoxia-related genes (**Supplementary Table S3**)  342 Hypoxia-related genes and 79 Immune checkpoint  Click here for additional data file
Genes (341): ACOT7 ADAMTS4 ADM ADORA2B AHNAK2 AK3 AK4 AKAP12 ALDOA ALDOB ALDOC AMPD3 ANGPT1 ANGPTL3 ANGPTL4 ANKRD37 ANKRD9 ANKZF1 ANLN ANXA2 ARRDC3 ATF3 ATP7A B3GALT6 B4GALNT2 B4GALT2 BCAN BCAR1 BCL2 BGN BHLHE40 BMS1 BNC1 BNIP3 BNIP3L BRS3 BTG1 BTG2 CA12 CA9 CAD CASP6 CAV1 CCN1 CCNG1 CCNG2 CDC50B CDCA4 CDKN1A CDKN1B CDKN1C CDKN3 CHST2 CHST3 CITED2 CNIH4 COL4A5 COL4A6 COL5A1 CORO1C CP CSRNP1 CSRP2 CXCL8 CXCR4 CYB5R3 CYP1B1 DAAM1 DCBLD1 DCN DDIT3 DDIT4 DPM2 DPYSL2 DPYSL4 DSC2 DTNA DUSP1 EDN2 EFNA1 EFNA3 EGFR EGLN1 EGLN3 EGR1 EGR2 EGR3 EIF2S1 ENO1 ENO2 ENO3 ERO1A ERRFI1 ETS1 EXT1 F3 FABP5 FAM117B FAM13A FAM162A FBP1 FLT1 FLVCR2 FOS FOSB FOSL1 FOSL2 FOXO3 GAA GAL GALK1 GAPDH GAPDHS GAS6 GBE1 GCK GCNT2 GEM GJA1 GLG1 GLRX GMFB GNAI1 GPC1 GPC3 GPC4 GPI GRHPR GSS GULP1 GYS1 HACL2 HAS1 HAUS2 HDLBP HES2 HEXA HK1 HK2 HLA-DPB1 HMOX1 HOMER1 HOXB9 HS3ST1 HSPA5 IDS IER3 IGFBP1 IGFBP3 IL6 INHA IRS2 ISG20 ITGA5 ITPR1 JMJD6 JUN JUNB KCTD11 KDELR3 KDM3A KIF5A KLF10 KLF6 KLF7 KLHL24 KRT17 LALBA LDHA LDHC LDLR LIF LOX LOXL2 LRP1 LRP2BP LXN MAFF MAP3K1 MCL1 MDM2 MIF MIMS1 MMP9 MNAT1 MRGBP MRPL14 MRPS17 MT1E MT2A MTX1 MVD MXI1 MYH9 NAGK NCAN NDRG1 NDST1 NDST2 NEDD4L NFIL3 NME1 NR3C1 NR4A3 NTMT1 NUDT15 ORAI3 P4HA1 P4HA2 PAM PCK1 PDGFB PDK1 PDK3 PDLIM2 PDZD11 PEDS1 PFKFB3 PFKFB4 PFKL PFKP PGAM1 PGAM2 PGF PGK1 PGM1 PGM2 PHKG1 PIM1 PKLR PKP1 PLAC8 PLAU PLAUR PLEKHG3 PLIN2 PLOD1 PNRC1 POFUT4 PPARD PPARGC1A PPFIA4 PPM1J PPP1R15A PPP1R3C PPP4R1 PRDX5 PRELID2 PRKCA PSMA7 PSMB7 PSMD2 PTGFRN PVR PYGL PYGM RAN RBPJ RHOB RNF24 RNPS1 RORA RRAGD RRP1B RUVBL2 S100A10 S100A3 S100A4 SACK1B SAP30 SAV1 SCARB1 SDC1 SDC2 SDC3 SDC4 SELE SELENBP1 SERPINE1 SIAH2 SIK1 SLC16A1 SLC16A3 SLC25A1 SLC2A1 SLC2A14 SLC2A3 SLC2A5 SLC37A4 SLC6A6 SLC6A8 SLCO1B3 SNX24 SOCS3 SOX9 SPAG4 SPTB SRPX STBD1 STC1 STC2 SULT2B1 SYDE1 TEAD4 TES TFAP2C TGFB1 TGFB3 TGFBI TGM2 THBS1 THBS4 TIPARP TKTL1 TMEM45A TNFAIP3 TNS4 TPBG TPD52 TPD52L2 TPI1 TPST2 TRAF3 TRAM2 TRMT5 TUBB2A TUBB6 UCHL1 UGP2 VAPB VEGFA VEZT VHL VLDLR WSB1 XPNPEP1 XPO5 ZBTB44 ZFP36 ZNF292 ZNF395

Column: Table_3.XLSX-Supplementary_Table_S3-Immune_checkpoint
Caption: Based on previous studies (12, 13), we found 342 hypoxia-related genes (**Supplementary Table S3**)  342 Hypoxia-related genes and 79 Immune checkpoint  Click here for additional data file
Genes (79): ADORA2A BTLA BTN2A1 BTN2A2 BTN3A1 BTNL3 BTNL9 CD160 CD209 CD226 CD27 CD274 CD276 CD28 CD40 CD40LG CD47 CD70 CD80 CD86 CD96 CEACAM1 CTLA4 HAVCR2 HLA-A HLA-B HLA-C HLA-DMA HLA-DMB HLA-DOA HLA-DOB HLA-DPA1 HLA-DPB1 HLA-DQA1 HLA-DQB1 HLA-DRA HLA-DRB1 HLA-DRB3 HLA-DRB4 HLA-DRB5 HLA-E HLA-F HLA-G ICOS ICOSLG IDO1 KIR2DL1 KIR2DL2 KIR2DL3 KIR2DL4 KIR2DL5A KIR2DL5B KIR2DS1 KIR2DS2 KIR2DS3 KIR2DS4 KIR2DS5 KIR3DL1 KIR3DL2 KIR3DL3 KIR3DS1 LAG3 LGALS9 PDCD1 PDCD1LG2 PVR SIRPA TDO2 TIGIT TNFRSF14 TNFRSF18 TNFRSF4 TNFRSF9 TNFSF14 TNFSF18 TNFSF4 TNFSF9 VSIR VTCN1
